Gene lists read by software from the paper's tables and supplementary files (Rummagene). Names were converted to human gene symbols, whatever the organism studied; row order is not kept.

Genes (13): ACSL4 ACTB ALKBH5 CAPRIN1 CISD1 FTO HEMK2 HNRNPC METTL3 WTAP YTHDF1 YTHDF2 YTHDF3
Column: mmc2.docx-0-Target

Genes (23): BCL6 CCR8 CD19 CD2 CD3D CD3E CD8A CD8B CTLA4 CXCL13 FOXP3 GATA3 GZMB IL13 IL17A IL21 LAG3 STAT1 STAT3 STAT4 STAT5A STAT5B STAT6
Column: mmc2.docx-5-Gene_markers

Paper: PMC10998105
